Source: Rummagene, which extracts columns of genes from supplementary tables. Genes are given as human symbols even where the study used another organism, and not in the table's order.

Genes (6): TLR2 CCL2 ICAM1 TRAF1 CXCL1 FGFR1
Column: v1.xml-Table_2-Gene

Paper: PMC2785453
